Paper: PMC6590831
Gene lists read by software from the paper's tables and supplementary files (Rummagene). Names were converted to human gene symbols, whatever the organism studied; row order is not kept.

Column: pntd.0007371.s002.docx-0-Cytokine_ng_L; pntd.0007371.s003.docx-0-Cytokine; pntd.0007371.s004.docx-0-Cytokine; pntd.0007371.s006.docx-0-Cytokine; pntd.0007371.s007.docx-0-Cytokine_ng_L
Caption: **S2 Supporting Information**  Maternal cytokine concentrations at 12- and 32-weeks’ gestation.(DOCX)  Click here for additional data file
Genes (10): TNF, IL5, IL13, IL6, CXCL8, IL10, IL1B, IL4, CXCL9, IL2

Column: pntd.0007371.s005.docx-0-Cytokine
Caption: S4 and **S5**  Influence of T. trichuria coinfection at 12 weeks’ gestation on detectable cytokine levels during pregnancy.(DOCX)  Click here for additional data file
Genes (12): IL5, CXCL8, IL1B, IL6, IL13, IL10, TNFRSF1B, CXCL9, TNFRSF1A, IL4, IL2, TNF
